Paper: PMC11197379
Gene lists read by software from the paper's tables and supplementary files (Rummagene). Names were converted to human gene symbols, whatever the organism studied; row order is not kept.

Column: 13059_2024_3299_MOESM2_ESM.xlsx-Table_S1-Table_S1_Genes_downregulated_in_Transition_KCs_compared_to_Basal_Cells
Genes (544): ABCA1, ABCC3, ACKR3, ACOT11, ACSL4, ACTN1, ACTN4, ADAMTS1, ADH5, ADRB2, AKR1A1, ALDH3A1, ANAPC16, ANKRD16, ANLN, ANTXR1, ANXA1, ANXA11, AOPEP, AP2B1, APP, AREG, ARHGDIB, ARHGEF10, ARID5B, ARL4A, ARL4C, ARL6IP1, ARL6IP4, ARPC1B, ARPC2, ARRDC4, ASCL2, ASPM, ASPN, ASS1, ATF3, ATP1B3, ATP2B1, ATXN1, BASP1, BCAM, BCL10, BCL7A, BDKRB1, BEX3, BFAR, BIRC3, BIRC5, BLCAP, BMP2, BNIP3, BOC, BUB3, C12orf57, C12orf75, C19orf33, C1R, CALM2, CAPN2, CASP7, CAV1, CAV2, CAVIN1, CCDC3, CCL2, CCM2, CCN1, CCNB1, CCNB1IP1, CCNB2, CCND2, CCNG1, CCNG2, CCNI, CD47, CD63, CD74, CD81, CD99, CDC20, CDCA7L, CDCP1, CDH13, CDH3, CDHR1, CDK1, CENPF, CERS2, CERS6, CHD3, CHMP3, CIB1, CIRBP, CITED2, CKAP2, CKB, CKS1B, CKS2, CLIP2, CLK1, CLSTN1, COL17A1, COL18A1, COL1A1, COL1A2, COL3A1, COL4A5, COL5A2, COL7A1, COPZ2, CRIP1, CRTAP, CSRNP1, CSRP1, CTDSPL, CTNNAL1, CTSF, CTSZ, CXCL14, CXCL2, CYBRD1, CYRIB, DAAM1, DAPK2, DAPL1, DCN, DCP2, DDB2, DDIT3, DDR1, DDX59, DENND2B, DGKH, DKK3, DLG5, DLK2, DLL1, DNAJB4, DSG2, DST, DUSP14, DUSP6, ECHDC2, ECRG4, ECT2, EDN1, EFEMP1, EFHC1, EFNB1, EGLN1, EGR1, EID1, EIF1B, EIF2AK2, EIF3E, EMB, EMP3, ERF, ERRFI1, ETFA, ETV5, EXPH5, FAM107B, FAM177A1, FAM89A, FBLN1, FBXW7, FCGRT, FERMT1, FGD6, FGFBP1, FGFR2, FGFR3, FHL2, FJX1, FKBP9, FLNA, FOS, FOSB, FOXP1, FOXP2, FOXQ1, FRMD4B, FSCN1, FTH1, FTL, FXR1, G3BP2, GABARAPL1, GADD45A, GADD45B, GAMT, GAS1, GAS6, GCLC, GDPD2, GHR, GLUL, GNAQ, GNG10, GOLGA7B, GPR155, GPSM2, GPX4, GUK1, H2AX, H4C3, HBP1, HLA-B, HMGB2, HMGN2, HOPX, HRH1, HSPA2, HSPA5, HSPB8, HSPG2, ICA1, ID4, IER3, IFI16, IFITM2, IFITM3, IFNGR1, IFNGR2, IFRD1, IGFBP2, IGFBP3, IGFBP5, IGFBP6, IL18, IL1R2, IL20RA, IL20RB, IL6ST, INTS6, IRF1, IRF2BPL, IRF9, IRX2, IRX4, ISOC1, ITGA2, ITGA3, ITGA6, ITGB1, ITGB4, ITM2A, JAG2, JDP2, JMJD1C, JPT1, JUN, JUNB, JUND, KCNJ2, KDSR, KIAA1217, KIF20B, KITLG, KLF4, KPNA2, KRT14, KRT15, KRT31, LAMA3, LAMA5, LAMB3, LAMB4, LAMTOR1, LAPTM4B, LASP1, LFNG, LGMN, LIMA1, LIMCH1, LITAF, LPAR6, LPGAT1, LPP, LRRFIP1, LTBP4, LUC7L3, LY6E, MAP3K13, MAPKBP1, MARVELD1, MAT2B, MATN2, MBIP, MBNL1, MBNL2, MDFI, MED10, MEF2A, MEIS2, MET, MIMS2, MKI67, MLF2, MMP14, MORF4L1, MT-CO2, MT-CYB, MT-ND1, MT-ND2, MT-ND3, MT-ND4, MT-ND4L, MT1E, MT2A, MXRA5, MYADM, MYL12A, MYO5A, N4BP2L2, NAP1L1, NCK2, NCOR2, NDE1, NEDD9, NFAT5, NFIB, NFIC, NFIX, NOP53, NPC2, NR1D1, NR4A1, NR4A2, NREP, NRG1, NRG2, NSA2, NTF3, NUCKS1, NUDT14, NUSAP1, OCIAD2, ODC1, OGT, ORAI3, OTUD1, P3H2, PALLD, PALMD, PARD3B, PCDH7, PDGFA, PDGFC, PDLIM1, PHF3, PHLDA1, PHLDB2, PIAS1, PIK3R1, PJA2, PKM, PLA2R1, PLEK2, PLEKHA1, PLK2, PMEPA1, PNISR, PNRC1, PNRC2, POSTN, PPFIBP1, PPP1R10, PPP1R12B, PPP1R18, PRC1, PRDX5, PRKAR1A, PRNP, PSAP, PSMB10, PSMB9, PSME1, PTGS2, PTMS, PTPN14, PTPN2, PTPRZ1, PTTG1, PWWP2A, PXDC1, PYGL, RAB30, RAB32, RACGAP1, RAP1A, RAPGEF1, RASGEF1B, RASSF6, RBBP8, RBPJ, RDX, RETREG1, RGL2, RND3, RNF145, RNF169, RNF217, RNF227, RNF7, RNPEP, RRAS, RSL24D1, RYK, S100A10, S100A2, S100A6, SAT1, SDCBP, SECTM1, SELENOP, SELENOW, SEPTIN10, SEPTIN9, SERINC3, SERPINB7, SERPINE1, SERPINF1, SERPINH1, SERTAD4, SESN3, SF3B1, SFRP1, SGK1, SGO2, SH3BGRL, SH3PXD2A, SLC12A4, SLC39A13, SLC3A2, SLC40A1, SLC43A3, SLC7A1, SLC7A5, SMARCAD1, SNAI2, SNAPC1, SNCA, SNRK, SNX1, SOCS2, SOCS3, SOD2, SOX12, SOX4, SOX6, SP100, SP3, SPARC, SPATS2, SPON2, SPRED1, SPRY1, SPRY2, SQSTM1, SRPK2, SRSF5, STAG2, STK24, STMN1, SUMO3, SVIL, SYNE2, SYNPO2, SYT8, SYTL1, TAPBP, TAX1BP3, TBL1XR1, TCEAL4, TENM2, TES, TGFB1, TGFBI, TGIF1, THBS2, TIMP1, TIMP3, TIPARP, TLE5, TM2D1, TMEM158, TMEM237, TMEM263, TMSB4X, TNC, TNFRSF12A, TNNI2, TNNT1, TNS1, TNS4, TOP2A, TOR1AIP2, TP53AIP1, TP63, TPBG, TPT1, TPX2, TRERF1, TRIM56, TRIM59, TRIQK, TSC22D3, TSPAN4, TTL, TUBA1B, TUBB, TUSC1, TXNDC17, TXNIP, TYRP1, UBA6, UBC, UBE2B, UBE2H, UBE2S, UBXN6, UGDH, VAPA, VMP1, WLS, WNT10A, WNT3, WNT4, WNT7B, WWTR1, XPC, YAP1, YPEL3, ZFP36, ZFP36L2, ZG16B, ZNF106, ZNF503, ZNF655, ZNF704, ZSWIM4

Column: 13059_2024_3299_MOESM2_ESM.xlsx-Table_S2-Table_S2_Genes_upregulated_in_Transition_KCs_compared_to_Basal_Cells
Genes (219): A2ML1, ABHD5, ACTA2, ACTG1, ALDH2, ALYREF, ANKRD9, ANO1, APOE, AQP3, ATL2, ATOX1, ATP2B4, ATP5MC1, ATP5MC3, ATP5ME, ATP5MK, BARX2, BBOX1, BHLHE40, C1QBP, CA2, CALML3, CALML5, CASP14, CCND1, CD24, CDC42EP1, CDKN1A, CDKN2B, CEBPA, CHCHD10, CHP2, CLCA4, CLDN1, CLDN4, CLDN7, CLEC2B, CLUH, COX6A1, COX7B, CRABP2, CSTA, CSTB, CYB5A, CYC1, CYCS, DBI, DBNDD2, DDX52, DEFB1, DEGS1, DHCR24, DMKN, DSC1, DSC3, DSG1, DSP, DUSP2, DUT, DYNLL1, EEF1E1, EGR3, EIF3B, EIF3J, EIF4A1, EIF4G1, EIF5A, EMP2, ENSA, EPHX3, ERBB3, ESPN, FABP5, FABP7, FDFT1, GATM, GGCT, GIPC1, GJA1, GLTP, GPI, GRHL1, GRHL3, GSTA4, GSTP1, H1-0, HEBP2, HES1, HES2, HES4, HMGCR, HMGCS1, HNRNPAB, HS3ST6, HSPB1, ID3, IDH2, IRAG2, IRX3, ITPRIP, JUP, KCNK7, KLF8, KLK1, KRT1, KRT10, KRT13, KRT16, KRT17, KRT6A, KRT77, KRTDAP, LAD1, LETM1, LGALS7, LGALS7B, LRATD1, LY6D, LY6G6C, LYPD3, MAL2, MCM3, MCM6, MCM7, MCMBP, METRNL, MRPL4, MSMO1, MT1X, MUC15, MYCBP2, NCBP2AS2, NECTIN1, NECTIN4, NHERF1, NHP2, NMU, NOLC1, NOP58, NOTCH3, NRARP, NSG1, OVOL1, P4HB, PCNA, PDZK1IP1, PEF1, PERP, PFDN2, PGAM1, PGM2, PHGDH, PHLDA2, PIM1, PKP1, PLD1, PLEKHN1, PLPP2, PPDPF, PPL, PPP1R14C, PRELID1, PSMB3, PSMB6, PTGES, PTGS1, RAB11FIP1, RAB25, RAB5IF, RALGPS2, RAPGEFL1, RBP1, RHOV, RPS17, S100A11, S100A14, S100A16, S100A8, SBSN, SCEL, SDC1, SEC61B, SGPP2, SH3GLB2, SLBP, SLC25A5, SLPI, SOSTDC1, SPINK5, SPPL3, SPRR1B, SRD5A3, SRM, SRSF2, SULT2B1, TACSTD2, TAGLN, TECR, TENT5B, THBD, TMEM141, TMEM147, TMEM154, TMEM256, TMEM40, TMEM45A, TOMM5, TPD52, TRAP1, TRIM16, TRIM29, TUBA4A, TUBB2A, UNG, VDAC1, VSNL1, ZFP36L1, ZNF750

Column: 13059_2024_3299_MOESM2_ESM.xlsx-Table_S3-Table_S3_Genes_downregulated_in_Differentiated_KCs_compared_to_Transition_KCs
Genes (211): ABRACL, ACTA2, ACTB, ACTN1, ADAMTS1, ADIRF, AJUBA, ANP32A, ANP32B, ANTXR1, APCDD1, APOBEC3C, ARL4C, ASPM, ASS1, ATAD5, ATF3, ATIC, ATP1B3, BGN, BIRC5, BMP2, BSG, C1R, CAPN2, CARD10, CAV1, CAV2, CAVIN1, CBX3, CCDC3, CCL2, CCN1, CCNB1, CCNB1IP1, CCNB2, CCND2, CD59, CDCA7, CDH13, CDK2AP1, CDT1, CENPF, CENPK, CENPW, CKS1B, COL17A1, COL18A1, COL7A1, CXCL14, DCN, DDIT4, DEK, DKK3, DSC2, DSG3, DST, DUT, ECRG4, EDN1, EFEMP1, EMP1, ENO1, FLNA, FOS, FOXC1, FOXP1, FTH1, GADD45A, GADD45B, GAPDH, GINS2, GLUL, GNAS, GOLIM4, GSTO1, H2AZ1, HELLS, HES4, HINT1, HMGB1, HMGB2, HMGN2, HPRT1, HSP90AA1, HSP90B1, HSPA2, HSPH1, IER3, IER5L, IFITM3, IGFBP2, IGFBP3, IGFBP5, IGFBP6, IRF1, ITGA2, ITGA3, ITGA6, ITGB1, ITGB4, JUN, KITLG, KRT13, KRT14, KRT15, KRT16, KRT17, KRT18, KRT5, KRT6A, LAMA3, LAMB3, LAMB4, LAPTM4B, LIMA1, LMNB1, LSP1, LY6E, MAD2L1, MATN2, MCL1, MCM2, MCM3, MCM5, MCM6, MCM7, MKI67, MSN, MT2A, MYADM, NAP1L1, NCOA7, NFIB, NR2F2, NR4A1, NUSAP1, ODC1, P3H2, PALLD, PARK7, PBK, PCLAF, PCNA, PDGFA, PDLIM1, PKM, PLAUR, PLIN2, POSTN, PRDX3, PRXL2A, PTGS2, PTMS, PTTG1, RAD21, RANBP1, RND3, RRM1, RRM2, S100A10, S100A2, S100A6, SAT1, SEMA3C, SERPINB2, SERPINH1, SESN3, SINHCAF, SLC20A1, SLC7A5, SMC2, SMC4, SMS, SOCS3, SOSTDC1, SPARC, STMN1, SULT1E1, SYT8, TAGLN, TAX1BP3, TCF7, TGFBI, THBS2, TIMP1, TIMP3, TKT, TLE5, TM4SF1, TMPO, TMSB10, TMSB4X, TNFRSF12A, TNS4, TP53AIP1, TPM1, TPM2, TUBA1B, TXNDC17, TXNIP, TYMP, TYMS, UHRF1, UQCRC1, VIM, VSNL1, WNT3, ZNF367, ZNF704, ZWINT

Column: 13059_2024_3299_MOESM2_ESM.xlsx-Table_S4-Table_S4_Genes_upregulated_in_Differentiated_KCs_compared_to_Transition_KCs
Genes (668): A2ML1, AADAC, AADACL2, ABCA12, ABCA5, ABCD3, ABHD17A, ABLIM1, ABR, ACAD9, ACSL1, ACTR3, ACVR2A, ADAM15, ADGRF4, AHNAK, AHNAK2, AIG1, ALDH2, ALDH3A2, ALDH3B2, ALDH9A1, ALS2CL, AMD1, ANKHD1, APRT, AQP3, ARAP2, ARHGAP30, ARL5A, ARL8B, ARLN, ASAH1, ATL2, ATP11B, ATP2B4, ATP2C2, ATP6V0A1, ATP6V0C, ATP6V1B2, ATP6V1D, ATP6V1G1, B3GNT5, BAIAP2, BARX2, BAZ2A, BBC3, BBOX1, BCL6, BHLHE40, BICDL1, BICDL2, BLMH, BLVRB, BNIP3L, BNIPL, BRD4, BRI3, BTF3L4, BTG1, C19orf33, CA2, CACNB4, CALCOCO2, CALML3, CALML5, CAMK1D, CAMSAP3, CAPNS2, CASP14, CAST, CBX4, CCDC186, CCL27, CCND1, CCSAP, CD24, CD2AP, CD55, CDC42SE1, CDHR1, CDKN1A, CDKN2B, CEBPA, CEBPB, CERS3, CFD, CFLAR, CHCHD7, CHD2, CHP1, CHP2, CIRBP, CLCA4, CLCN3, CLDN1, CLDN4, CLDND1, CLEC2A, CLEC2B, CLIC3, CLINT1, CLIP1, CLK1, CLN8, CLTC, CMTM6, CNBP, CNFN, CNN3, CNOT2, COBL, COMT, COPS9, COQ10B, COXFA4L2, CRABP2, CRKL, CRYBG1, CRYBG3, CSNK1A1, CSTA, CSTB, CTNNBIP1, CTNND1, CTTNBP2NL, CYB561, CYB5A, CYCS, CYLD, CYP51A1, DAPL1, DBI, DCXR, DDX17, DDX3X, DEFB1, DEGS1, DEGS2, DENND2C, DHCR24, DLG1, DLX5, DMKN, DNAJB2, DNAJB6, DNAJB9, DSC1, DSC3, DSG1, DSP, DTD1, DUSP2, DYNC1LI1, DYNLL1, EBPL, ECHDC2, EDF1, EEF1A1, EEF1B2, EEF1G, EEF2K, EEIG1, EFCAB14, EFNA3, EGLN1, EIF1, EIF3D, EIF4G2, EIF6, ELOVL1, ELOVL4, ELOVL5, ELOVL7, EMP2, ENDOU, EPAS1, EPB41, EPHA2, EPHB6, EPHX2, EPHX3, EPN2, EPPK1, ERBB2, ERG28, ERP29, ESRP1, ETV6, EVL, EVPL, EZR, F2R, FABP5, FABP7, FAM162A, FAM174A, FAM177A1, FAM241A, FAM25A, FAM89A, FASN, FIS1, FKBP1A, FOXN3, FRMD6, GABARAP, GABARAPL1, GABARAPL2, GALNT1, GAN, GAREM1, GATA3, GATM, GBP2, GGCT, GGH, GGT6, GID8, GIPC1, GIPC2, GJA1, GK, GLTP, GM2A, GMNN, GNB2, GNG12, GOLGA2, GOLGA4, GPNMB, GPR137B, GPR157, GPR15LG, GPX3, GRHL1, GRHL3, GSKIP, GSTA3, GSTA4, GULP1, HAL, HBP1, HDAC5, HECTD1, HERPUD1, HIGD1A, HK1, HMGA1, HMGCR, HMGCS1, HOOK2, HOPX, HS3ST6, HSD17B4, HSDL2, HSPA4L, HSPA5, HSPB1, ID4, IDI1, IDS, IL18, IL20RB, INSIG1, INTS6, IPMK, IRAG2, ITGB5, ITM2B, ITPRIP, ITSN2, IVL, JARID2, JUND, JUP, KCNK7, KDM5A, KDM5B, KIF5B, KLC3, KLF3, KLF4, KLF5, KLHDC8B, KLK1, KLK11, KLK7, KLK8, KMT2C, KMT5B, KRAS, KRT1, KRT10, KRT2, KRTDAP, LAMP1, LAMP2, LAMTOR4, LAMTOR5, LAPTM4A, LDAF1, LDLR, LGALS3, LGALS7, LGALS7B, LGALSL, LLGL2, LONRF1, LRATD1, LRP10, LTBR, LY6G6C, LYPD3, LYPD6B, LYST, MAF, MAL2, MAP1B, MAP1LC3B, MAP2K2, MAP3K8, MAPK6, MDM4, METRNL, MFSD2A, MGST2, MINDY2, MMP24OS, MPP7, MPST, MSMO1, MTCH1, MUC15, MXI1, MYCBP2, MYH14, N4BP2L2, NACA, NAGK, NAMPT, NAPA, NDEL1, NDFIP2, NDRG2, NEBL, NECTIN1, NECTIN4, NFE2L2, NFKBIA, NIPAL1, NIPAL2, NKPD1, NOL3, NOTCH2, NOTCH3, NR1D1, NR2F6, NRARP, NSG1, NUAK1, NUDT8, NUPR1, OGT, ORMDL1, OSBPL2, OST4, OSTF1, PAFAH1B1, PALMD, PAQR3, PARD3, PAWR, PCGF5, PDCD4, PEPD, PER2, PERP, PEX3, PGM2, PHLDA2, PHYHIP, PIK3C2G, PIM3, PKP1, PLA2G4E, PLA2G4F, PLAGL1, PLEKHN1, PLIN3, PLLP, PLPP2, PLS3, PLXDC2, PNPLA8, PNRC1, POF1B, PPDPF, PPL, PPP1R10, PPP1R13L, PPP2R2A, PRKCD, PRRG4, PRSS3, PTGS1, PTK6, PTPN13, PTPRF, PYCARD, RAB10, RAB11A, RAB11FIP1, RAB14, RAB18, RAB21, RAB25, RAB38, RAB3D, RAC1, RAET1E, RAI14, RALBP1, RALGDS, RALGPS2, RAPGEFL1, RARG, RB1CC1, RBBP7, RDH12, REEP4, REEP5, RGL2, RGS12, RHOD, RHOV, RLF, RLIG1, RNF11, RNF19A, RNF39, RNH1, RNMT, RORA, RPL10, RPL10A, RPL11, RPL13, RPL13A, RPL15, RPL17, RPL18, RPL18A, RPL19, RPL21, RPL23, RPL23A, RPL24, RPL26, RPL27, RPL27A, RPL28, RPL29, RPL3, RPL30, RPL31, RPL32, RPL34, RPL35, RPL35A, RPL36, RPL36A, RPL37, RPL37A, RPL38, RPL39, RPL41, RPL6, RPL7, RPL7A, RPL8, RPL9, RPLP0, RPLP1, RPLP2, RPS10, RPS11, RPS12, RPS13, RPS14, RPS15, RPS15A, RPS17, RPS18, RPS19, RPS20, RPS21, RPS23, RPS24, RPS25, RPS26, RPS27, RPS28, RPS29, RPS3, RPS3A, RPS4X, RPS4Y1, RPS5, RPS6, RPS6KB2, RPS7, RPS8, RRAGD, RSRP1, RUFY3, RXRA, S100A11, S100A14, SACK1A, SACK1B, SACK1C, SARAF, SBSN, SC5D, SCCPDH, SCEL, SCRIB, SDC1, SDC4, SDCBP2, SDR16C5, SELENOK, SELENOP, SEM1, SERINC3, SERINC5, SERPINB5, SF3B6, SFN, SGK3, SGPP1, SGPP2, SH3BGRL3, SH3BP2, SH3GLB1, SH3GLB2, SKIC3, SKIL, SLC16A10, SLC1A6, SLC25A25, SLC35F5, SLC38A1, SLC39A6, SLPI, SLURP1, SMAD5, SMAGP, SMDT1, SMIM29, SMPDL3A, SORD, SPAG16, SPAG9, SPINK5, SPPL3, SPRR1B, SPTBN2, SPTSSB, SQLE, SREBF2, SRGAP2B, SRSF5, SS18L2, STAP2, STARD10, STK24, STMP1, STX10, SULT2B1, SYPL1, SYTL1, TACC2, TACSTD2, TAX1BP1, TCEA3, TECR, TET3, THBD, THEM5, TIMM8B, TIPARP, TLCD3A, TLE4, TM7SF2, TM9SF4, TMEM134, TMEM147, TMEM154, TMEM165, TMEM184A, TMEM238, TMEM254, TMEM259, TMEM265, TMEM40, TMEM45A, TMEM45B, TMEM50B, TMEM54, TMEM59, TMEM79, TOB2, TOLLIP, TOM1L2, TP53RK, TPPP3, TPT1, TRIM16, TRIM29, TRIM7, TSPAN5, TSPO, TSPYL1, TSTD1, TUBA1A, TUBA1C, TUBA4A, TUBB2A, TUBB4B, TULP4, UBA52, UBC, UBE2B, UBE2M, UBL3, UBN2, UFL1, UGCG, USP15, USP46, USP8, VAMP2, VCP, VMA22, WASF2, WASL, WBP2, WDR83OS, WFDC2, WFDC5, YPEL3, ZBTB7B, ZC2HC1A, ZDHHC3, ZFP36L1, ZMYM2, ZNF107, ZNF273, ZNF430, ZNF431, ZNF57, ZNF655, ZNF706, ZNF750, ZNF770, ZNF791
